Paper: PMC12651965
Gene lists read by software from the paper's tables and supplementary files (Rummagene). Names were converted to human gene symbols, whatever the organism studied; row order is not kept.

Column: genes-16-01338.nxml-Table_1-Gene_Name; genes-16-01338.nxml-Table_2-ID
Genes (9): DUSP4 MMP7 PTK2 PHLDB2 LTF PPT1 ACSL4 SPARCL1 TGM2

Column: genes-16-01338.nxml-Table_3-Gene_Symbol
Genes (6): PPT1 ACSL4 TGM2 PTK2 LTF MMP7
